Source: Rummagene, which extracts columns of genes from supplementary tables. Genes are given as human symbols even where the study used another organism, and not in the table's order.

Genes (5): CD34, CD4, NT5E, PTPRC, THY1
Column: 41598_2024_59910_MOESM1_ESM.pdf-0-Target

Genes (11): CCR7, CD209, GAPDH, HGF, IDO1, IL10, IL6, MRC1, PTGS2, TGM2, TNFAIP6
Column: 41598_2024_59910_MOESM1_ESM.pdf-1-Gene_name

Paper: PMC11032398
